Source: Rummagene, which extracts columns of genes from supplementary tables. Genes are given as human symbols even where the study used another organism, and not in the table's order.

Genes (720): SLTM, RALYL, ZNF319, XPO7, ZNF536, DSC3, WARS2, NELL2, ZNF226, ZNF813, ROR2, SERPINI1, ARFGEF2, ATP10D, MRPS9, ZNF43, ACKR2, WHR1, CCBE1, DNAJC19, PRDM2, TXNDC16, SOX5, CXorf58, ANKAR, LRP4, PRMT5, FGFR2, FLG, KMT2A, UNC80, NEUROG3, IGDCC3, FSHR, ZDBF2, ZNF410, PCDHA13, PLS1, DNAH9, EXOC6B, OR51D1, SOX30, SEC24C, MXI1, LIAT1, ADTRP, MED15, RSPH14, CELSR1, APBA2, CFAP36, VGLL3, CCDC180, ADGRB2, HSPA12A, CAMTA1, ESYT2, EOGT, ABHD17B, PLPP4, RSPRY1, EXOSC5, EPHA7, ANOS1, COMP, ZDHHC16, IARS1, HAPLN4, TCOF1, B3GALNT2, MMP26, ABCB1, STAB2, SRPK1, TSG101, PLD2, TECTA, ZCCHC14, PRPF38B, SACK1B, XKR3, ZAN, DCDC1, TAF6, A1CF, POM121L12, HDLBP, POLDIP2, SLC26A2, A2ML1, ZNF679, IL16, RAD17, LRRK2, TACC3, NOD1, CHD7, PCDHGA9, ARHGAP32, ANK2, WDR24, LINGO2, GRB7, TAX1BP1, LCOR, PRKN, IQCF2, DNAI7, ATP10B, NET1, FBN3, BRIP1, ELAPOR2, CSPG4, CCDC42, GPR148, MCC, ADGRF1, GRM4, KRT38, POU5F1B, COL6A3, TUT4, EPB41L3, DCHS2, TMC1, SLIT2, PCDHA1, KRT75, PSMG3, TRIM68, NGLY1, TBXAS1, ZNF716, RNF186, ANKLE2, BCR, AP5Z1, PARP8, KPRP, TBC1D2, DACT1, LRRN1, TRIO, MNX1, UBALD1, NRXN3, ZDHHC14, INO80, BAG6, ABCA13, IWS1, COL18A1, TTC4, ZFP42, KLHL22, MRGPRX1, GOSR1, ANGEL2, FSCN2, APOBEC3B, ZNF816, ADGRB1, TAF1L, DLGAP3, BTRC, IL20RB, MED14, VPS50, ANKRD13C, ARHGAP5, WASF1, METTL9, CDK12, RAD54L, SMG7, SHROOM4, MARF1, OR5K2, ACACA, COL4A3, KCNN2, ZNF793, B4GALT6, CWF19L2, CRYL1, PLEKHG3, SNX25, TIGD2, PPP1R13B, DDX39B, ASPNAT, SLC68A1, KLC1, ARFGEF3, ARHGEF15, TSPAN7, ZNF208, ENOSF1, ASCC2, CAMK4, SACS, PRG4, MED12L, HNRNPCL1, HOXA3, DCHS1, FGD1, SATB2, CFAP43, MAP1S, TNK2, DLC1, ZNF814, IL21, DUS1L, KMT2C, CHST3, NECTIN2, KBTBD3, SLC25A12, OR51A4, PDE1C, B3GNT3, SCN7A, COL16A1, ADAM19, PCDHB4, CD209, DNAH2, RAD51B, ING1, CLCN1, DHRSX, ZC3H3, HOMEZ, CARD10, COBLL1, RFPL1, IFI16, FAT2, PCDHB14, ZC3H12D, DDIT4, WDR46, CD226, RYR1, CCDC136, AJM1, PIGR, STAU2, TOPBP1, SLC44A5, KCNG2, TNN, IL9, CKMT2, OR10G8, FAM91A1, HK2, DOCK7, KCTD16, P2RX1, PNMA8A, CCDC88A, DDX56, GNAI2, ACACB, RYR3, PIGG, PKD1, LILRA2, CRIM1, KRT7, ADAMTS20, MYO6, LENG8, ZRANB3, TRUB2, PPIG, MMP17, FGFR1, FBXW10, HELB, MYCBP2, LRMDA, OR4N4, PLXNA3, ZNF462, CSMD1, PAX3, ZZZ3, SLC5A10, PATJ, UNC13B, IRF6, KCNH1, SLK, ABCC6, DNAH8, TLN1, PLEKHA8, ARSL, SNTG1, LRIT3, SEC24B, TRIP13, ZBTB9, CYP2U1, OR2T12, SLC35F4, CHEK2, BOD1L1, ANO9, WDR72, KRT9, SSH3, STK26, WNT5A, MME, BAHD1, PLXNB2, SEMA6A, SLC25A23, BRCA2, SPTBN2, DCSTAMP, USP15, TMEM116, RAVER1, SACK1A, EMILIN2, CRHBP, OR13C5, GYS1, ZNF281, NXPE1, PLPPR5, NSG1, ATP8B2, SF3A2, MCM3, FNDC3A, KRI1, CALHM5, ASTE1, GLB1L3, OTOP1, FAM228A, TAS2R38, NALCN, ABCC11, CDK5RAP2, SOBP, CYP4F11, ACTG1, DEF8, MRPL47, SLC6A15, WASF2, CYFIP1, BLTP3B, FAM193A, ADGRE2, AKAP9, RBM48, MAP3K9, GPR55, STEEP1, STXBP5L, VHL, SCN11A, NUCB2, GABRR1, KDM2A, TRIM71, SCTR, CTTNBP2, ITIH3, IQGAP2, TLCD3B, CLEC12B, ABHD6, CARMIL2, RUNX1T1, RBMS2, BRPF1, ZNF839, FGFR1OP2, MDN1, LAMB1, IRAG2, ZBED1, PASD1, JCAD, GSTM2, CAMKK1, ARFGEF1, PCDH8, KANSL1L, PGAP6, ZNF3, DONSON, AVPR1B, MRAS, NAA20, XCR1, NUMA1, PHC3, PRDM9, ERBB3, PCDH15, MAP7D2, RNF213, ANO4, KCNH5, KDM5A, MRGPRX2, CFAP157, TRIM33, HGS, RPTN, THUMPD3, NR2C1, SNCAIP, PELO, AFF2, ZSWIM4, LGR6, MYO15A, ILKAP, SZT2, ULK3, CTSE, TGOLN2, RALGAPA1, ROBO1, MLH1, TCHH, SMAD6, UBR4, FBP1, PALB2, ZNF98, B4GALNT1, AMOT, TUBD1, HECTD3, GPLD1, ZNFX1, RALGAPB, PDE8A, LRRC74A, DNAAF9, FRMPD1, GRM2, BNC2, LVRN, NDST4, CLEC14A, MYRF, GRM1, GLDC, METTL14, GLYR1, SELPLG, PTPRC, CCR1, FERMT3, ANKHD1, CSTF2T, DDI1, ZER1, SOAT2, TNPO3, OR9Q2, DDX23, FAT1, CSMD3, PHF21B, USP29, DLK2, CTPS1, ZSWIM3, SLC6A9, CEP290, ARHGAP45, FRAS1, MGAM, SCN2A, HERC2, PNPLA6, PARD3, OR2F2, CCDC148, P3H4, HSPA8, CEP126, ASPRV1, KLF4, LRIG1, ARSB, ZC3H4, ZIM2, DCST2, SGPL1, ANKK1, DEPDC1, DOCK2, NBPF1, SIPA1L3, ZNF492, CEP128, PCDHAC1, TP53, FTMT, KIF24, LRRC3B, PRMT1, GANAB, GRIN2A, SHANK3, ZEB1, LMOD2, VPS13C, VILL, FOXA1, DNAH7, KIRREL2, MYH10, MAP2, CDH19, CHD9, LRRTM3, ARHGEF10L, POGLUT2, ITPRIP, ADAMTS19, ALPK2, WSCD1, LRRC61, CPAP, TBX20, LAMA1, SACK1H, SESN1, SORCS1, CDH12, VIL1, KLHL26, IFT122, BDKRB2, SMAD4, COMMD4, GIT2, MUC16, UBTF, SPDL1, SELP, DALRD3, DYNC1H1, SPATA31A6, SSRP1, SUPT16H, SCN3A, ZFHX3, GPR107, MPP3, PI4K2A, NKTR, HECTD4, MLLT1, P2RY14, PRSS50, SEPHS2, PTGER2, BARD1, AFM, MYH13, PPM1A, ITPR3, CTNNA3, OR4A15, ATOSA, GPX2, APOB, OTUD4, NOTCH2, ARID1B, PDZRN4, PSG8, TEKT3, PALD1, IL31RA, ETF1, WDR33, TOP3A, SUPT5H, ANP32D, ZZEF1, CCDC93, SCUBE1, USP32, TBC1D5, NNT, DOCK10, FNDC7, RHCG, CDH11, FANCD2OS, SCNN1G, BCAR1, TFAP2C, GPR37, GAD2, TBX5, WNT9A, ZSCAN30, KIF20A, ARID4B, CRYBG3, HTR1D, CDYL, SRSF4, TRPA1, DSC1, TBCK, PCSK6, JADE1, DSEL, KCNT2, EIF4G1, SMPDL3B, NR1D2, TPO, MYBBP1A, GLYCTK, ATM, ITGA11, IGSF10, UNC79, HSDL2, TAF5L, DENND4B, VPS13D, PIAS3, ACAN, CXCR2, SCAF8, HMCN1, TTN, PDE4DIP, NBPF10, CHRDL2, FMO2, TNFRSF21, TNFSF14, SPEM1, SETBP1, ATXN1, CCDC87, CCT8, MUC5B, NBPF3, COL19A1, ADGRL3, CDC25B, KIF18B, FLNC, DSP, ADIPOR1, CTSO, PLXNA1, HSD17B7, ALMS1, SNX31, CUX2, WASHC5, CDH6, KCND3, KRT37, PKHD1L1, SALL1, SHPRH, ZFP57, TUBGCP4, TRMT13, AP3B2, SLC7A5, PCDHB2, TRAPPC14, EVI2A, MASP2, UPP1, BSCL2, PPP1R17, CEP350, SCYL1, NCOR2, MYO3A, LRP12, FCAMR, GPR17, PBX1, CTNNB1, SYDE1, NPDC1, ARHGAP31, VARS1, MAP3K19, APLP2, AHNAK, FAM47A, LUZP1, TBX3, AP4E1, CELSR3, CEP76, ANK3, GPR75
Column: sj-docx-1-imr-10.1177_03000605261487253.docx-4-Table_S5_Significant_difference_in_the_frequency_of_genomic_mutations_in_the_HRR_signature_and_non-HRR_signature_groups

Paper: PMC13724896
